Paper: PMC10711235
Gene lists read by software from the paper's tables and supplementary files (Rummagene). Names were converted to human gene symbols, whatever the organism studied; row order is not kept.

Column: main.nxml--Specificity
Caption: 1 × 106 cells in 100 μL total volume, see Tables 2, 3, and **4**  Panel C (CD4+ T cell subsets)Live/DeadCD14CD19CD3CD4CD8FOX-P3aCD161CD45RACCR5CCR6CCR7CXCR5CXCR6CD25CD27CD38HLA-DRHLA-EPD-1ULBP-2/5/6CTLA4aMICA
Genes (15): CD38, MICA, KLRB1, CXCR5, CCR6, HLA-E, CD4, CD8A, CD14, CCR7, CD19, CCR5, CXCR6, CD27, CTLA4
